Paper: PMC3501276
Gene lists read by software from the paper's tables and supplementary files (Rummagene). Names were converted to human gene symbols, whatever the organism studied; row order is not kept.

Column: mv-v18-2687.nxml--Locus
Caption: of which 17.24% (5/29) were non-synonymous and 82.75% (24/29) were found to be synonymous (**Table 3**)  MtDNA variations identified in controls. Polyphen and SIFT were used to predict the pathogenicity of non-synonymous changesND1ND2CO1CO2ATP8ATP6ND3ND4ND5CYB
Genes (8): C2, MT-ATP6, MT-ATP8, MT-ND1, MT-ND2, MT-ND3, MT-ND4, MT-ND5
